Paper: PMC12677149
Source: Rummagene, which extracts columns of genes from supplementary tables. Genes are given as human symbols even where the study used another organism, and not in the table's order.

Column: ZQHW_20_2588908.nxml-Table_II-N
Genes (11): C5 C2 SUPT20H PLAC8 C4A C3 BBS9 C7 C9 C6 C12orf57
